Paper: PMC10188574
Source: Rummagene, which extracts columns of genes from supplementary tables. Genes are given as human symbols even where the study used another organism, and not in the table's order.

Column: 10753_2022_Article_1778.nxml--Gene
Caption: Cells were stimulated with **1**  Oligonucleotide Primers Used for Real-Time qPCRGAPDHActinHPRTCOX-1COX-2mPGES-1EP1EP2EP3EP4
Genes (7): GAPDH, HPRT1, PTGER1, PTGER3, PTGER4, PTGES, PTGS2
